Paper: PMC10591879
Gene lists read by software from the paper's tables and supplementary files (Rummagene). Names were converted to human gene symbols, whatever the organism studied; row order is not kept.

Column: NIHMS1933918-supplement-2.xlsx-Up_in_NMR_OPC_differentiation-RNF144B
Caption: data of NMR, human, rat, and mouse brains35–37 were also included in the analysis (**Table S1**)
Genes (524): AASS ABCA1 ABCA9 ABCG1 ABHD3 ABI3BP ACOT11 ACSBG1 ACTA1 ADAM11 ADAMTS1 ADAMTS17 ADAMTSL4 ADCY7 ADHFE1 ADORA1 ADRA1A ADRB1 AGT AHCYL2 AJAP1 AJUBA AK8 AKAIN1 AKR1B10 ALAS2 ALDOC AMIGO1 ANGPT2 ANGPTL1 ANXA1 ANXA4 APC2 APCDD1 APOC1 AQP4 ARHGAP31 ARMH4 ARRB1 ARSK ASIC1 ASRGL1 ATP13A4 ATP1A2 ATP1B2 AXL BACE2 BCAS1 BCO2 BHLHE40 BMP2 BMPR1B BOC BTBD17 C1QL1 CACNG8 CALML4 CAPN3 CARMIL1 CAVIN2 CBLN1 CCN1 CCN2 CCND2 CDC14A CDC42EP1 CDC42EP2 CDH4 CDON CELSR1 CELSR2 CEMIP CFAP119 CFI CGNL1 CHADL CHCHD10 CHN2 CHODL CHRDL1 CHST1 CHST8 CLDN10 CLDN5 CLIC6 CLSTN2 CLU CLVS1 CMBL CMYA5 COL12A1 COL18A1 COL1A2 COL22A1 COL25A1 COL27A1 COL6A1 COL8A1 COL9A2 CP CPLX2 CPNE5 CPQ CPT1A CPXM2 CRYAB CRYM CSF1 CSPG5 CSRNP1 CTSC CTSH CTSS CXCR4 CYBA CYP26B1 CYP27A1 CYTH1 DAAM2 DACH1 DBNDD2 DBP DEPDC7 DGKB DISP3 DKKL1 DMD DMPK DOK5 DRC1 DTX3L DYNC2LI1 DYSF EFCAB10 EFEMP1 EFHD2 EFNA5 EHHADH EMX2 ENPEP ENPP2 ENPP6 EOGT EPAS1 EPHA7 EPHB1 ERBB2 EVA1A EVA1C F11R F5 FAM107A FAM124A FAM181B FAM184A FAT3 FAT4 FBLIM1 FBLN5 FBLN7 FBXO2 FBXO32 FGD4 FGF11 FGF2 FGFR2 FGFR3 FIBCD1 FJX1 FLNC FNDC5 FOLH1 FOXO1 FRZB FSD2 FSTL1 FXYD1 FZD4 FZD5 GABRD GADD45A GAL GALM GALNT16 GALNT18 GAS6 GDPD2 GFAP GHR GJA1 GLB1 GLI3 GNG11 GP1BB GPC4 GPR137B GPR17 GPR37L1 GPR88 GPRC5B GPT2 GPX3 GRIK1 GRIN2D GRPR HCN2 HDAC11 HDAC7 HEPACAM HEY1 HEY2 HIP1R HLF HR HSBP1L1 HSPB8 HTRA1 HTRA3 ID1 ID3 ID4 IGDCC3 IGF2 IGFBP5 IGFBP6 IGSF1 IGSF9 IGSF9B IL1R1 IL33 INHA IQGAP2 IRF8 IRS1 ITGA6 ITGB5 ITPR1 ITPR2 KANK1 KANK2 KCNA2 KCNIP4 KCNJ10 KCNJ16 KCNJ2 KLF9 LAMA5 LBH LCAT LDLRAP1 LFNG LGALS3BP LGI1 LIFR LLGL1 LONRF3 LOXL1 LPAR1 LRATD2 LRFN5 LRIG1 LRIG3 LRP1 LRP10 LRP2 LRP4 LRRC3B LUZP2 LY6H MAF MAG MAL MALT1 MAP2K6 MAP6D1 MARCHF3 MARVELD1 MBP MCC MCF2 MCUB MEGF10 METRNL MFAP3L MFSD2A MGLL MGST1 MGST2 MID2 MLC1 MMP19 MOXD1 MR1 MT3 MXRA8 MYOF MYRF NAV2 NBL1 NCF1 NDP NDRG2 NEU4 NFASC NFKB2 NID1 NKAIN2 NKAIN3 NOTCH2 NOTCH3 NPAS2 NPNT NQO1 NR2E1 NR6A1 NRP2 NT5E NTM NTNG2 OGN OLFM2 OPRK1 OSMR PADI2 PAK1 PAQR6 PARM1 PARP14 PARP9 PAWR PBXIP1 PDE4A PDE5A PDGFB PDGFD PDGFRB PDLIM3 PFKFB3 PGBD5 PGF PHKA1 PHLPP1 PIEZO2 PLAAT3 PLB1 PLCD3 PLD2 PLEKHA7 PLLP PLP1 PLPPR4 PLTP PON2 PPARGC1A PPARGC1B PPFIBP2 PPM1J PPP1R1B PPP1R3C PPP1R3D PRCP PRDM16 PREX2 PRNP PROCA1 PROKR2 PRRX1 PRSS23 PSD2 PTGDS PTGER1 PTPRE RAB3B RAB3IP RANGRF RAPGEF4 RARRES1 RARRES2 RBP1 REEP1 REEP6 RENBP RFX2 RGL1 RGS6 RGS7 RHBDL1 RHPN2 RILPL2 RIN3 RND2 RNF112 RNF215 ROR2 RORB RPH3A RREB1 RTN4RL1 S100A1 S1PR1 S1PR3 SAMD11 SCARF1 SCG2 SCGN SDC2 SDC4 SDK2 SDSL SEC14L2 SEMA3B SEMA3E SEMA3F SEMA5A SEMA5B SEMA6B SERPINF1 SERPINF2 SERPINH1 SFRP1 SFRP2 SFXN5 SH3RF3 SHROOM3 SIX5 SLC10A3 SLC16A2 SLC1A3 SLC27A1 SLC2A5 SLC38A3 SLC40A1 SLC46A3 SLC4A4 SLC6A13 SLC7A10 SLC7A11 SLC7A4 SLC7A7 SLCO2A1 SLIT2 SMAD3 SMOX SNPH SNTA1 SNX33 SORT1 SOX8 SPARC SPARCL1 SPNS2 SPON1 SREBF1 SRPX SSC5D ST3GAL1 ST6GALNAC5 ST8SIA2 STAT6 STC2 STK10 STK3 STK32B STOM STYXL1 SYCP2 SYDE2 SYT7 TCERG1L TCF7L1 TCF7L2 TDRP TENM4 TGIF1 TGM2 THRB TLCD1 TMBIM1 TMEM132B TMEM163 TMEM176A TMEM176B TMEM47 TMEM88 TMTC1 TNFRSF19 TOM1L1 TPBG TPM1 TPST2 TRIL TRIP6 TRPM3 TSPAN4 TSPO TST TTC23 TTYH2 TUBB4A UBTD1 UNC13B UNC13C UNC5B UST VANGL1 VCAM1 VIT VPS9D1 VSIR VSTM2A VSTM4 VWA5B2 WAS WDR86 WIF1 WNK4 WNT5A ZBTB20 ZBTB7B ZFP36 ZIC1 ZIC2 ZIC4 ZIC5

Column: NIHMS1933918-supplement-2.xlsx-Down_in_NMR_OPC_differentiation-EGR1
Caption: data of NMR, human, rat, and mouse brains35–37 were also included in the analysis (**Table S1**)
Genes (443): ABI3 ACAT2 ACOT7 ACTC1 ADCY1 ADD2 ADGRG6 AFAP1L1 AFMID AGPAT2 AHR AKAP13 ALDOB ALPL ALYREF ANLN AQP1 ARAP3 ARHGAP6 ARHGEF39 ARMCX2 ART3 ASF1B ASPM ATAD2 ATAD5 ATF3 AUNIP AURKA AURKB BARD1 BCHE BEGAIN BIRC5 BLM BMP7 BORA BRCA1 BRCA2 BRIP1 BUB1 BUB1B CAV1 CCDC15 CCDC34 CCNA1 CCNB3 CCND1 CCNE1 CCNE2 CCNF CCSAP CD44 CDC20 CDC25A CDC25B CDC25C CDC45 CDC6 CDCA2 CDCA3 CDCA4 CDCA5 CDCA7 CDCA8 CDK2 CDKN2C CDKN3 CDT1 CELF3 CELF5 CENPA CENPE CENPF CENPH CENPK CENPL CENPM CENPN CENPT CENPW CEP128 CEP55 CEP76 CGREF1 CHAF1A CHEK2 CHP2 CHRM3 CHST9 CIMAP1C CIT CKAP2L CKLF CKS2 CLDN1 CLDN11 CLIC1 CLIP4 CLMN CLMP CLSPN CMPK2 CMSS1 CNIH2 CNNM4 CNTN1 CNTN2 COMP CORO2A CPNE6 CREB5 CRHR1 CRIP1 CRISPLD1 CRLF1 CSK CSPG4 CSRP2 CST7 CTXN1 DAZAP1 DBF4 DCK DCLK1 DDIAS DEK DEPDC1B DHFR DIAPH1 DIAPH3 DLGAP3 DLGAP5 DNAJC12 DNMT1 DNMT3B DPP10 DSN1 DTL DUT E2F2 E2F7 E2F8 EAF2 ECT2 EGR2 EIF4EBP1 ELAVL4 ELMOD1 ELOVL4 ELOVL6 EMP1 EMP3 ERCC6L ESCO2 ESPL1 ETS1 ETS2 ETV4 ETV5 EXOSC2 EZH2 FABP3 FAM111A FAM13A FANCA FANCD2 FANCL FANCM FBXO5 FEN1 FHL3 FIGNL1 FOS FOXM1 FXYD7 G2E3 GABRG1 GCH1 GINS1 GINS2 GINS3 GINS4 GMNN GPR153 GPR180 GPRIN3 GRB10 GRIK3 GRIN2B GRIN3A GSX1 H2AX H2AZ1 H2AZ2 HAPLN1 HASPIN HAUS6 HES3 HEYL HMMR HTR2B HYLS1 IFRD1 IL1RAP INPP5F IQGAP3 KCNG1 KIF14 KIF15 KIF18A KIF18B KIF20A KIF20B KIF22 KIF23 KIF24 KIF2C KIFC1 KLF6 KNL1 KNSTRN KNTC1 KPNA2 L1CAM LEF1 LGALS1 LGALS3 LGI4 LGR5 LIG1 LIN54 LIPG LMNB1 LMNB2 LMO3 LMO4 LPL LRR1 LRRC38 MAMSTR MAST2 MASTL MATN2 MBOAT1 MCAM MCM10 MCM3 MCM4 MCM5 MCM6 MCM7 MELK MEST METTL4 MIS12 MIS18A MIS18BP1 MKX MNS1 MTBP MXD3 MYBL1 MYBL2 NAB2 NCAPD2 NCAPD3 NCAPG NCAPG2 NCAPH NCAPH2 NDC1 NDC80 NDE1 NDST3 NEIL3 NGFR NOXA1 NPTX2 NR4A1 NRARP NRGN NRM NRN1 NSD2 NUF2 NUSAP1 NXPH2 NXPH3 ODF2 OPN3 OSBPL10 PARP2 PARPBP PBK PCNA PDE1C PHF19 PHF24 PIBF1 PID1 PIGA PIM1 PITHD1 PKIG PKMYT1 PLEK2 PLEKHA4 PLK1 PLK4 PMCH POC1A POLA1 POLA2 POLD1 POLE POLE2 POLQ PPP4R4 PRC1 PRIM1 PRIMA1 PRIMPOL PRR11 PSMC3IP PSRC1 PTGES3L PTPN5 PTPRN QPCT RACGAP1 RAD18 RAD51 RAD51AP1 RAD54L RAMP3 RANGAP1 RBBP8 RBL1 RBM3 RECQL4 REEP5 RELN RFC2 RFC3 RFC4 RFX4 RGS8 RGS9 RHBDF2 RHEBL1 RHNO1 RIIAD1 RIT2 RMI2 RNASEH2A RNASEH2C RPP40 RRM1 RRM2 RTKN2 RUNX1 S100A10 S1PR2 SACK1D SASS6 SBSN SCIN SCN1B SGO1 SH2D4A SH3PXD2A SIPA1 SKA1 SKA3 SKP2 SLC29A1 SLC35F2 SLC4A5 SLC6A15 SLF1 SMC1A SMPD3 SMS SMTN SNCA SPC24 SPC25 SPDL1 SPDYA SPOCK1 SSTR1 ST6GAL1 STIL STMN1 STMN4 STRIP2 SYCP3 SYNPR SYT1 SYT12 SYTL2 TACC3 TAF5 TBC1D1 TCF19 TGFB1I1 TGFB2 TICRR TK1 TM6SF1 TMEM35A TMSB10 TNNC1 TOP2A TPX2 TRAF3IP2 TRAIP TRIB2 TRIP13 TROAP TTC9B TTLL4 TUBB4B TYMS UBE2C UBE2S UBE2T UHRF1 UNG USP1 VASH2 VBP1 VRK1 VSTM2L WDHD1 WDR54 WDR62 WEE1 XRCC2 ZDHHC2 ZWILCH ZWINT

Column: NIHMS1933918-supplement-2.xlsx-High_in_NMR_Human_OPCs-GSTM3
Caption: data of NMR, human, rat, and mouse brains35–37 were also included in the analysis (**Table S1**)
Genes (164): AADAT AFMID AHR AK8 ANGPTL2 ANGPTL4 ANXA1 ANXA5 AQP4 ARAP3 ARHGDIB ARHGEF37 ASS1 ASXL3 ATF7IP2 ATP10D ATP2B4 BAG3 BDH2 BST1 C3 CAPN12 CASS4 CAST CAV2 CCDC125 CCDC146 CCDC152 CCNB3 CD40 CD44 CDCP1 CDH18 CHRNB1 CNTN2 CREB3L4 CRHBP CRISPLD1 CRISPLD2 CTSS CYBRD1 CYP27A1 CYP2R1 DCLRE1C DGKG DIRAS2 DKK3 DKKL1 DLC1 DNAJC6 DNALI1 DPP4 DTWD1 EBPL EEF1AKMT3 EFHC1 EMC9 EMP1 EPHA4 EZR FABP3 FAH FAM107A FAM161A FBXO32 FGD4 FN1 FREM2 GARNL3 GPNMB GPR158 GULP1 HSD17B14 HSPA12A HSPB1 HSPB3 HTR2B HTRA1 ICA1L IKZF1 IL10RB IL13RA1 IRAK2 ITGA5 ITGAL KCNMB3 KIF21A LAMB1 LAPTM5 LOX LPP LTBP1 LUM MATN2 MDK MGLL MGST3 MOB3B MORN2 MRPL1 MYOF NBEAL1 NDRG1 NEIL2 NEK10 NGFR NKG7 NRSN2 NUAK1 OCIAD2 PCBD1 PCTP PDLIM3 PLA2G4A PLAU PLCXD1 PLD6 PLIN3 PLP2 PNMA1 PPP1R1C PPP1R3B PSMB8 PUDP PYGL RAB3D RBP1 RETREG1 RGS4 RUNX1 S100A13 S100A9 SCARA3 SCGN SCIN SDR39U1 SERPING1 SFT2D2 SH2D4A SLC12A8 SLC16A7 SLC35G2 SLC40A1 SLC5A2 SLC7A11 SNRPN SP100 SPOCK1 STAT6 SYNM TAF7 TEP1 TGFB3 THBS2 TMEM14A TMEM63C TNFSF13B TRIM14 TUBA4A TXNIP WDR89 ZFHX4 ZFP36 ZMYND12

Column: NIHMS1933918-supplement-2.xlsx-Low_in_NMR_Human_OPCs-PTOV1
Caption: data of NMR, human, rat, and mouse brains35–37 were also included in the analysis (**Table S1**)
Genes (173): AACS ABHD17A ABHD17B ACD ADORA1 ADPRH ALG2 ANO3 AP1M1 ARHGDIA ASPDH ASPHD2 ASRGL1 ATF5 AVPI1 BASP1 BOK BOLA1 CACNG8 CAND2 CBR3 CCNJL CD302 CDC37 CDK4 CERS4 CHRNA4 CORO1B COX6B2 CPLX2 CREB3L1 CRELD2 CTU1 DCAKD DDAH2 DGAT2 DHRS13 DLL1 DLL3 DZIP1L ELFN1 EPB41 FASTK FBXO2 FKBP1A FOXP4 FRMD8 FZD10 FZD9 GABRG1 GAS6 GGACT GJC3 GKAP1 GPC2 GPT2 GPX8 GRIN1 HAGHL HAPLN4 HDGFL2 HES5 HES6 HID1 HS6ST2 INAVA KBTBD11 KCNIP3 KLF9 KLHL13 LAGE3 LRRC73 LTBR MAGED1 MAP3K10 MARCHF5 MCAT MED30 METTL27 MIF MPC2 MPLKIP MT3 MYCL NANOS1 NAP1L5 NBL1 NDUFB11 NDUFV1 NEDD4 NKAIN1 NME3 NR1H2 NR2F6 NR4A1 NSG2 NUDT16L1 OGDHL OGFR OLFM2 OLIG1 ORAI1 OTUB2 PHOSPHO1 PLCB3 PLEKHG5 PLEKHO1 PMM1 PMVK POU3F1 PPP1R12C PPP1R14B PSMD3 PSTPIP2 PTP4A3 RAB11B RAPGEF3 RBM38 REEP1 RER1 RILPL2 RLBP1 RND2 RNF187 RNF215 ROR2 RRP1 RRP9 SAPCD2 SARDH SDHAF1 SFRP2 SIN3B SLC16A13 SLC25A23 SLC25A39 SLC25A4 SLC35E4 SLC38A3 SLC68A1 SLC9A7 SMYD2 SOX8 SPEF1 SPPL2B STARD3 STOML1 SULT4A1 TDRKH TGFA TJAP1 TMED3 TMEM255B TMEM86A TPM1 TRIL TRIM35 TRIM67 TSPAN2 TTC9 TUBB4A TUBB4B UBALD2 VWC2 VXN WASF1 WDR90 WHRN YPEL3 ZFP36L1 ZFPM1 ZSWIM4 ZWINT

Column: NIHMS1933918-supplement-2.xlsx-High_in_NMR_OPCs-EMP3
Caption: data of NMR, human, rat, and mouse brains35–37 were also included in the analysis (**Table S1**)
Genes (346): ABI3 ACAP1 ACSL6 ACSS3 ACTC1 ADAMTS19 ADSS1 AEBP1 ALDOB ALK ALOX12 ANGPT1 ANKRD35 ANO5 APBB1IP APOB AQP1 AQP4 ARHGAP23 ARHGAP28 ARHGEF6 ARMC12 ARMH1 ASPHD1 ATP13A2 ATP2B3 ATP8B2 ATP8B3 BLVRB C1QTNF12 C1QTNF4 C1QTNF6 CACNA2D1 CALHM2 CAPN1 CAPN12 CARD10 CASP12 CCDC183 CD44 CDH8 CDHR1 CDK6 CELSR3 CEND1 CENPO CERCAM CHCHD10 CHP2 CIDEB CLDN22 CLVS2 CNTNAP1 COL11A2 COL18A1 COL1A1 COL4A2 COL5A2 COL6A1 COL6A2 COLEC11 COLEC12 COMP CORO2A CORO2B CPNE6 CPNE9 CRHBP CRIP1 CRISPLD1 CRLF1 CST6 CTSZ CUBN CYBA DAAM2 DGKH DHRS3 DIPK1C DKK3 DLX2 DND1 DSC3 DUSP26 EBPL EDIL3 EEF1A2 EGLN3 ELOVL2 ELOVL3 EMID1 EML3 ENPP1 ENTPD2 EPB41L1 EPM2A EPOR ESRP2 ESRRG EYA2 FAM199X FAM241B FBXO15 FGF2 FLNC FLT3 FN3K FRAS1 FRMD6 FSTL5 FUCA2 FUT9 FXYD1 GABRD GABRG3 GAD1 GALNT12 GLT8D2 GNA14 GNE GNG7 GNMT GOLGA7B GPR143 GPR75 GPRIN3 GPSM2 GRAMD1B GRB10 GREB1L GREM2 GSN GUCY1A2 HACD4 HAPLN1 HCRT HEMK1 HES3 HEYL HHAT HIF3A HRH2 HSD17B14 HTR6 IGSF11 IL17RD IL17RE IQSEC3 IRAK3 ISYNA1 ITPR3 IZUMO1 JAKMIP1 JAKMIP3 KANK2 KCNA4 KCNIP1 KCNIP2 KCNJ9 KCNQ3 KIF26B KLHL10 KLK8 KRT18 L1CAM LEF1 LGI1 LGI4 LIPG LOXL1 LOXL2 LRRC24 LRRC38 LRRC3B LRRN4CL LRRTM2 LSR LTBP1 LY6G6D LYPD6B LZTS1 MAMSTR MANSC1 MAP3K6 MAPK9 MATN2 MDK METTL24 MICAL1 MMEL1 MMP14 MRC2 MSRB2 MTARC1 MTR MXRA7 MYL9 MYOZ1 NAPRT NCS1 NDST3 NEURL2 NFIC NHS NIPAL2 NOXA1 NT5C1A NUDT16 NXPH2 NXPH3 OPN3 OPRK1 ORAI2 ORC1 P2RY2 PACSIN1 PAM PAOX PAPSS2 PARVB PCOLCE PCTP PDGFRL PGR PHF24 PHLDB3 PIANP PIEZO1 PLCB1 PLCD1 PLD5 PLEC PLEKHA4 PLSCR4 PLXNA4 POSTN PPP1R14A PPP1R1C PPP2R2C PRDM16 PROKR2 PRSS12 PSEN2 PTCHD4 PYGL RAB25 RAB43 RAMP1 RAMP3 RARB RASGEF1C RBM43 RBP4 RCOR3 RDH5 RGS4 RHBDF2 RPP25 RPS6KL1 S100A10 S100A5 S1PR3 SBSPON SCARA3 SCGN SCN5A SELENBP1 SEMA3G SEMA4B SERINC2 SERPINH1 SERTM1 SEZ6L2 SFRP5 SFXN2 SH2D3C SH3BP2 SH3RF3 SLC17A8 SLC22A3 SLC25A43 SLC35G1 SLC66A3 SLCO2A1 SLIT1 SLIT3 SLITRK2 SMIM17 SMPDL3A SNAI2 SNCA SNTA1 SNTB1 SOX15 SPAG6 SPARCL1 SPHKAP SPOCK2 SPON2 SPOPL SPRN SRCIN1 SRRM3 ST6GAL2 ST8SIA2 ST8SIA3 STMN2 STON1 STX3 SULF1 SYCE3 SYCP3 SYNPO SYT1 SYT3 TAS1R3 TBC1D9 TEAD1 THBS2 THSD1 TM6SF2 TMEM132C TMEM25 TMEM59L TNNC2 TNNT1 TRAF5 TRAM2 TRIM9 TRMT44 TSPAN17 TSPAN18 TTC39A TUBG2 TVP23A UNC13C UTRN VGF VSTM2L VWA1 VWA5B1 VWA7 WAS WLS WNK2 ZSCAN29

Column: NIHMS1933918-supplement-2.xlsx-Low_in_NMR_OPCs-COMMD8
Caption: data of NMR, human, rat, and mouse brains35–37 were also included in the analysis (**Table S1**)
Genes (125): ACBD6 ACSL5 AKR1A1 ALDH1B1 AMZ1 ANAPC5 ARL3 ARMCX5 ARMH4 ARPC3 ATP6V1G1 BRK1 CBY1 CEP20 CNBP CNPY2 COPS4 COX17 COX6B1 COX7A2L COX7C COXFA4 CWC15 CXADR CYB5R1 CYP20A1 DCAKD DLK1 DYNC2LI1 EDA2R EIF6 ENPP5 EPS8 EXO5 EXOC6 F3 FAABTP FAM162A FDPS FKBP2 FTO GAP43 GSTO1 IGSF10 IMPA1 ISG20 ITM2A KCNIP3 LAMTOR2 MDH1 MFSD2A MRPL14 NAP1L5 NDUFB5 NDUFC1 NEDD4 NINL NTAN1 NUFIP1 PAK1 PEG3 PER3 PGK1 PIN4 PNRC2 POLR1D PPIB PRICKLE2 PRIM1 PRKCQ PRMT2 PSMB1 PSMB10 PSMB2 PSMC4 PSTPIP2 RAB28 RAB3IP RBM17 REXO2 RGS2 RHBDD2 RHNO1 RPA3 RPL11 RPL14 RPL19 RPL23 RPL26 RPL32 RPL34 RPL36 RPL7L1 RPLP0 RPS11 RPS14 RPS16 RPS27A RPS6 SAR1B SDF2 SDHB SDHC SEC11C SFRP1 SFXN3 SLC25A5 SLC35A4 SLC37A3 SORD SPA17 SPATA33 SUB1 TFAM TMBIM4 TMEM242 TOMM6 TOMM7 TRAPPC6A TSPAN6 USP2 UXT VXN XRCC4 ZFAND1

Column: NIHMS1933918-supplement-5.xlsx-Sheet1-Gene_symbol
Caption: ER-associated proteins showed clear separation between control and CD44 knockdown IMR90-hTert cells (Figure 7A; **Table S4**)
Genes (1381): AAK1 AARS1 ABCB6 ABCC1 ABCC4 ABCE1 ABCF1 ABCF2 ABHD12 ABI1 ABLIM3 ACADVL ACAP2 ACLY ACO1 ACOT7 ACP2 ACSL3 ACSL4 ACTB ACTC1 ACTG1 ACTN1 ACTN4 ACTR1A ACTR2 ACTR3 ACVR1 ADAM10 ADAM9 ADGRE5 ADRM1 ADSL AGFG1 AGPS AGTRAP AHCYL1 AHNAK AIDA AIFM2 AIMP1 AIMP2 ALCAM ALDH16A1 ALDOA ALDOC ALG2 ANKFY1 ANKRD13A ANO10 ANO6 ANP32B ANPEP ANTXR2 ANXA1 ANXA11 ANXA2 ANXA5 ANXA6 AP1B1 AP1G1 AP1M1 AP2A1 AP2A2 AP2B1 AP2M1 AP2S1 AP3B1 AP3D1 AP3M1 APEX1 APH1A APLP2 APMAP APOB APP ARCN1 ARF3 ARF4 ARF6 ARHGAP1 ARL1 ARL6IP1 ARL6IP5 ARL8A ARL8B ARPC1A ARPC1B ARPC2 ARPC3 ARPC4 ARPC5 ARPC5L ASPH ATL3 ATP11A ATP11C ATP13A3 ATP1A1 ATP1B1 ATP1B3 ATP2A2 ATP2B1 ATP2B4 ATP2C1 ATP5F1A ATP5F1B ATP5PO ATP6AP1 ATP6V0A1 ATP6V0A2 ATP6V0C ATP6V0D1 ATP6V1A ATP6V1B2 ATP6V1C1 ATP6V1D ATP6V1E1 ATP6V1H ATP7A ATP8B1 ATP9A AXL B3GAT3 B4GALT1 B4GALT4 BASP1 BAX BCAM BCAP29 BCAP31 BCL2L12 BNIP3L BORCS6 BPNT2 BSG BST1 BTN2A1 BUB3 BZW1 C11orf98 C12orf75 CAB39L CACNA2D1 CACYBP CADM1 CALD1 CALHM5 CALM1 CALR CAMK2D CAND1 CANX CAP1 CAPN5 CAPNS1 CAPRIN1 CAPZA1 CAPZA2 CAPZB CARS1 CAV1 CAV2 CAVIN1 CAVIN2 CAVIN3 CBY2 CCAR2 CCDC47 CCN1 CCNY CCT2 CCT3 CCT4 CCT6A CCT7 CCT8 CCZ1B CD109 CD151 CD274 CD276 CD2AP CD44 CD46 CD47 CD55 CD59 CD63 CD68 CD81 CD82 CD9 CD99 CD99L2 CDC37 CDC42 CDC42BPB CDC42EP1 CDC42SE2 CDC50A CDH11 CDH13 CDH2 CDH6 CDIPT CDK16 CEMIP2 CFL1 CHMP6 CHRM2 CILP CIRBP CISD2 CKAP4 CLCN3 CLCN7 CLDN1 CLDN11 CLDND1 CLIC1 CLIC4 CLINT1 CLN3 CLTC CMTM6 CNN1 CNN2 CNP CNRIP1 COL1A2 COL6A1 COL6A3 COLGALT1 COMT COPA COPB1 COPB2 COPG1 COPS3 COPS4 CORO1C CORO2B CPD CPNE1 CRIM1 CS CSDE1 CSE1L CSNK1A1 CSNK1G3 CSPG4 CSRP1 CSRP2 CTNNA1 CTNNB1 CTNND1 CTSB CTSD CTSZ CTTN CUL1 CUL3 CUL4A CUL5 CUX1 CXCL3 CYB5B CYB5R3 CYBRD1 CYFIP1 CYP51A1 CYRIB CYSTM1 DAB2 DAD1 DAG1 DAGLB DARS1 DBN1 DCN DCTN1 DCUN1D3 DDAH2 DDB1 DDOST DDRGK1 DDX1 DDX17 DDX3X DDX5 DDX6 DECR1 DEGS1 DERA DERL1 DHX15 DHX29 DHX9 DLD DLG1 DLGAP4 DLST DNAJA1 DNAJB1 DNAJC13 DNAJC3 DNAJC5 DNM2 DPAGT1 DPP4 DPYS DPYSL2 DRG1 DSTN DYNC1I2 DYNC1LI1 DYNC1LI2 DYNLL1 EBP ECE1 ECPAS EDIL3 EEA1 EEF1A1 EEF1B2 EEF1D EEF1G EEF2 EFNB1 EFNB2 EFR3A EGFR EHD1 EHD2 EHD4 EIF1AX EIF2A EIF2AK2 EIF2S1 EIF2S2 EIF2S3 EIF3A EIF3B EIF3CL EIF3D EIF3E EIF3F EIF3G EIF3I EIF3L EIF3M EIF4A1 EIF4G1 EIF4G2 EIF4H EIF5A ELAVL1 ELMO2 ELMOD2 ELOVL1 EMC1 EMC2 EMD EMP3 ENAH ENG ENO1 EPB41L2 EPB41L3 EPB41L5 EPHA2 EPHA4 EPHB2 EPHX1 EPN2 EPRS1 EPS15 EPS15L1 ERBIN ERGIC1 ERGIC2 ERGIC3 ERLIN1 ERLIN2 ERP29 ERP44 ESYT1 ESYT2 ETF1 EWSR1 EXOC1 EXOC2 EXOC3 EXOC4 EXOC5 EXOC6B EXOC7 EZR F3 F5 FAF2 FAM120A FAM3C FAP FARP1 FARSA FARSB FAS FAU FBXL20 FCGRT FEN1 FERMT2 FGD4 FHL2 FIS1 FKBP10 FKBP11 FKBP15 FKBP3 FKBP8 FLNA FLOT1 FLOT2 FN1 FSCN1 FUS FXR1 FYN FZD7 G3BP1 G3BP2 G6PD GALNT1 GALNT2 GALNT5 GANAB GAPDH GARS1 GBA1 GDI2 GFPT1 GGH GIPC1 GJA1 GLB1 GLG1 GLIPR2 GLT8D1 GLUD1 GNA11 GNA12 GNA13 GNAI1 GNAI2 GNAI3 GNAQ GNAS GNB1 GNB2 GNB4 GNG12 GNG5 GOLGA7 GOLIM4 GOLM2 GOLT1B GOSR1 GOSR2 GOT1 GPC1 GPC6 GPI GPR107 GPR155 GPR176 GPRC5A GPX8 GREM1 GSN GSTO1 GSTP1 GTPBP1 H2AC4 H2BC12 H4C1 HACD3 HACL2 HADHB HARS1 HDLBP HERPUD1 HEXB HGS HGSNAT HIP1 HK1 HLA-A HLA-B HLA-C HM13 HMOX2 HNRNPA1 HNRNPA2B1 HNRNPA3 HNRNPAB HNRNPCL2 HNRNPD HNRNPF HNRNPH1 HNRNPK HNRNPM HNRNPU HSD17B12 HSD17B4 HSP90AA1 HSP90AB1 HSP90B1 HSPA13 HSPA1A HSPA4 HSPA5 HSPA8 HSPA9 HSPB1 HSPD1 HYOU1 IARS1 ICAM1 IDH1 IDH2 IER3IP1 IFITM1 IFITM3 IGF2BP1 IGF2BP2 IGF2BP3 IGF2R IGFBP7 IKBIP ILF2 ILF3 ILK IMPDH2 INPP5A IPO5 IPO7 IQGAP1 IST1 ITFG1 ITGA1 ITGA2 ITGA3 ITGA5 ITGA6 ITGAV ITGB1 ITGB3 ITGB5 ITIH3 KARS1 KCNMA1 KDELR1 KDELR2 KDELR3 KHDRBS1 KIAA0319L KIAA2013 KIF5B KIRREL1 KLC1 KPNB1 KRAS KRT1 KRT10 KRT18 KRT2 KRT8 KRT9 KRTCAP2 LAMP1 LAMP2 LAMTOR1 LAMTOR2 LAMTOR3 LANCL1 LARS1 LASP1 LDHA LDHB LDLR LEPROT LEPROTL1 LGALS1 LGALS3 LGALS8 LIMA1 LIMS1 LLGL1 LMAN1 LMAN2 LMBRD1 LMO7 LMOD1 LNPEP LNPK LOXL2 LRP1 LRRC1 LRRC15 LRRC47 LRRC57 LRRC59 LRRC8A LRRC8C LRRC8D LSS LTF LUC7L2 M6PR MAN1A2 MAN1B1 MAN2A1 MAP1B MAP1LC3B2 MAP4 MAPK3 MAPRE1 MARCKS MARK3 MARS1 MBLAC2 MBNL2 MBOAT1 MBOAT7 MCAM MCM3 MDH2 MEAK7 METAP2 MFGE8 MFSD1 MFSD8 MGAT1 MGAT2 MGST1 MGST3 MICAL2 MLEC MME MMP14 MNMIP1 MOGS MON1A MON1B MOSPD2 MOXD1 MPDU1 MPP1 MPZL1 MRC2 MRGPRF MSN MT-CO2 MTDH MTHFD1 MTMR6 MVP MXRA8 MYADM MYDGF MYH10 MYH9 MYL12B MYL6 MYO1B MYO1C MYO1E MYO6 MYOF NAP1L1 NAPA NAPG NARS1 NCEH1 NCKAP1 NCLN NCSTN NDRG1 NECAP2 NECTIN2 NECTIN3 NEDD8 NEO1 NF2 NHERF2 NIBAN1 NIBAN2 NME2 NMT2 NOLC1 NOMO3 NOTCH2 NPC1 NPEPPS NPM1 NPTN NRAS NRP1 NRP2 NSDHL NSF NT5E NUCB1 NUCB2 NUCLEOLIN NUMB OCIAD1 OCLN OSBP OSBPL8 OSTC P3H1 P4HA1 P4HB PA2G4 PABPC1 PABPC4 PACSIN2 PAG1 PAICS PALLD PANX1 PAPSS2 PARK7 PARVA PCBP1 PCBP2 PCYOX1 PDCD10 PDCD6IP PDGFRB PDIA3 PDIA4 PDIA6 PDLIM5 PDLIM7 PFKL PFKP PFN1 PGAM1 PGD PGK1 PGRMC1 PGRMC2 PHB1 PHB2 PHGDH PHLDA3 PI4K2A PI4K2B PICALM PIGK PIN4 PIP4K2A PIP4P1 PIP4P2 PIP5K1A PIWIL1 PKM PKN2 PLAUR PLCB3 PLCB4 PLCD1 PLCD3 PLD1 PLD2 PLEKHO2 PLIN3 PLOD1 PLOD3 PLP2 PLPP1 PLPP3 PLS3 PLSCR3 PLXNA1 PLXNB2 PLXND1 PODXL POR PPIA PPIB PPP1CB PPP1CC PPP1R12A PPP2R1A PRAF2 PRCP PRDX1 PRDX4 PRDX6 PRKACA PRKCD PRKCSH PRMT1 PRNP PROCR PRPF19 PRPS2 PRRC1 PRSS1 PSAP PSAT1 PSEN1 PSMA1 PSMA2 PSMA3 PSMA4 PSMA5 PSMA6 PSMA7 PSMB1 PSMB2 PSMB3 PSMB4 PSMB5 PSMB6 PSMB7 PSMC1 PSMC2 PSMC3 PSMC4 PSMC5 PSMC6 PSMD1 PSMD11 PSMD12 PSMD13 PSMD14 PSMD2 PSMD3 PSMD4 PSMD6 PSMD7 PSMD8 PSME2 PTBP1 PTGS1 PTK7 PTP4A1 PTPN1 PTPN9 PTPRF PTRH2 PTTG1IP PURA PURB PVR PYCR1 PYGB QARS1 QSOX1 RAB10 RAB11B RAB11FIP5 RAB12 RAB13 RAB14 RAB18 RAB1A RAB1B RAB21 RAB22A RAB23 RAB27A RAB2A RAB31 RAB32 RAB33B RAB34 RAB35 RAB3B RAB44 RAB4A RAB5A RAB5B RAB5C RAB6A RAB6D RAB7A RAB8A RAB8B RABAC1 RABGEF1 RAC1 RAC2 RACK1 RALA RALB RAN RAP1A RAP1B RAP2A RAP2B RAP2C RARS1 RASA3 RBM25 RBM3 RBM39 RBMS2 RDX RECK RECQL REEP5 RELL1 REPS1 RER1 RFTN1 RGS19 RGS20 RHEB RHOA RHOB RHOC RHOG RHOQ RMC1 RND3 RP2 RPL10 RPL10A RPL11 RPL12 RPL13 RPL13A RPL14 RPL15 RPL17 RPL18 RPL18A RPL19 RPL21 RPL22 RPL23 RPL23A RPL24 RPL26 RPL27 RPL27A RPL28 RPL29 RPL3 RPL30 RPL31 RPL32 RPL34 RPL35 RPL35A RPL36 RPL36A RPL37A RPL38 RPL39 RPL4 RPL5 RPL6 RPL7 RPL7A RPL8 RPL9 RPLP0 RPLP1 RPN1 RPN2 RPS10 RPS11 RPS12 RPS13 RPS14 RPS15 RPS15A RPS16 RPS17 RPS18 RPS19 RPS2 RPS20 RPS23 RPS24 RPS25 RPS26 RPS27 RPS27A RPS27L RPS29 RPS3 RPS3A RPS4X RPS5 RPS6 RPS7 RPS8 RPS9 RPSA RPTOR RRAGB RRAGC RRAS RRAS2 RRBP1 RSU1 RTCA RTCB RTN1 RTN3 RTN4 RTRAF RUVBL2 S100A10 S100A11 S100A6 SACM1L SARS1 SBDS SCAMP1 SCAMP2 SCAMP3 SCAMP4 SCARB2 SCCPDH SCFD1 SCP2 SDC2 SDC4 SDCBP SEC11A SEC22B SEC23A SEC24A SEC24B SEC24C SEC24D SEC31A SEC61A1 SEC61B SEC61G SEC62 SEC63 SEPTIN11 SEPTIN2 SEPTIN7 SEPTIN9 SERBP1 SERINC1 SERPINB6 SERPINE1 SERPINE2 SERPINH1 SF3B3 SFPQ SFT2D1 SGCD SH3BP4 SH3GLB1 SH3KBP1 SIDT2 SIRPA SLC12A2 SLC12A4 SLC12A9 SLC15A4 SLC16A1 SLC16A2 SLC16A3 SLC17A5 SLC1A4 SLC1A5 SLC20A2 SLC25A3 SLC25A6 SLC29A1 SLC2A1 SLC2A10 SLC2A3 SLC30A1 SLC30A7 SLC31A1 SLC33A1 SLC35B1 SLC35B2 SLC35E1 SLC35F6 SLC36A1 SLC38A1 SLC38A10 SLC38A12 SLC38A2 SLC38A5 SLC38A7 SLC39A1 SLC39A14 SLC3A2 SLC43A3 SLC44A2 SLC49A4 SLC4A4 SLC4A7 SLC52A2 SLC5A6 SLC75A1 SLC7A1 SLC7A11 SLC7A2 SLC7A5 SLC8A1 SLC9A1 SLC9A6 SLC9A7 SMAGP SMAP2 SNAP23 SNAP29 SND1 SNRPB SNRPB2 SNRPD3 SNRPE SNTB2 SNX11 SNX18 SNX2 SNX27 SNX3 SNX4 SNX6 SNX8 SNX9 SOAT1 SORT1 SPARC SPATS2L SPCS2 SPCS3 SPNS1 SPPL2A SPRY4 SPRYD7 SPTLC1 SPTLC2 SRC SRP14 SRP54 SRP68 SRP72 SRP9 SRPRA SRPRB SRSF3 SSB SSR1 SSR3 SSR4 ST13 STARD3 STARD3NL STAU1 STEAP3 STIM1 STIP1 STK10 STK25 STOM STOML1 STT3A STT3B STUB1 STX10 STX12 STX16 STX2 STX3 STX4 STX5 STX6 STX7 STX8 STXBP1 STXBP2 STXBP3 STXBP5 SUPT6H SURF4 SYNCRIP SYNGR2 SYPL1 SYT1 TAGLN TAGLN2 TALDO1 TAOK1 TARS1 TBC1D10B TBC1D24 TBL2 TCIRG1 TCP1 TECR TFRC TGFBI TGOLN2 THY1 TIA1 TKT TLN1 TM9SF1 TM9SF2 TM9SF3 TM9SF4 TMBIM1 TMED1 TMED10 TMED2 TMED3 TMED4 TMED5 TMED7 TMED9 TMEM106B TMEM109 TMEM115 TMEM123 TMEM127 TMEM165 TMEM167A TMEM168 TMEM179B TMEM181 TMEM184B TMEM184C TMEM192 TMEM214 TMEM222 TMEM243 TMEM33 TMEM43 TMEM45A TMEM47 TMEM50A TMEM63A TMEM63B TMEM87A TMEM87B TMX1 TMX3 TNFRSF10B TNFRSF10D TNFRSF12A TNFSF4 TOMM70 TPBG TPD52L2 TPI1 TPM2 TPP1 TRAM1 TRAM2 TRAPPC10 TRAPPC3 TRAPPC5 TRAPPC6B TRAPPC9 TRIM25 TRIOBP TRPM4 TSG101 TSLIG3A TSPAN3 TSPAN4 TSPAN6 TSR1 TTYH3 TUBA1B TUBB TUBB3 TUBB4B TUBB6 TUBGCP2 TUFM TWF2 TXLNA TXNDC5 TXNIP TXNL1 U2AF2 UAP1 UBA1 UBAP2L UBE2D3 UBE2N UBL3 UBTD2 UBXN4 UFL1 UGDH UGGT1 UGP2 ULBP2 UMPS UPF1 USO1 USP46 VAC14 VAMP2 VAMP3 VAMP4 VAMP5 VAMP7 VANGL1 VAPA VAPB VARS1 VASN VASP VAT1 VCL VCP VDAC1 VDAC2 VDAC3 VIM VKORC1 VKORC1L1 VLDLR VMP1 VPS26B VPS29 VPS35 VPS35L VPS45 VTI1A VTI1B WARS1 WASHC4 WASHC5 WDFY1 WDR1 WDR20 WFS1 WLS XPR1 XRCC5 XRCC6 YARS1 YBX1 YBX3 YES1 YIF1A YIF1B YIPF3 YIPF4 YIPF5 YIPF6 YKT6 YWHAB YWHAE YWHAG YWHAH YWHAQ YWHAZ ZC3H15 ZDHHC17 ZDHHC20 ZDHHC5 ZFPL1 ZMPSTE24 ZNF207 ZYX

Column: NIHMS1933918-supplement-4.xlsx-Sheet1-Proteins_co-immunoprecipitated_with_CD44
Caption: using normal immunoglobulin (Ig)G. This resulted in the list of 41 CD44 binding proteins (**Table S3**)
Genes (41): ACOT9 ASPH ATP5F1A ATP5F1B ATP5F1C CALR CCT3 CCT7 CKAP4 EEF1B2 EEF1D EEF1G GANAB GLS GOT2 GRSF1 HADHA HSP90B1 HSPA5 IDH3A IKBIP LONP1 LRRC59 MSN NSF OSBPL8 P4HB PDIA3 PHB2 PSMD13 PSMD2 RAB5C RHOA RRBP1 SERPINH1 SLC25A6 SUCLG2 THBS1 TXNDC5 UQCRC1 VCP
